Paper: PMC4463711
Source: Rummagene, which extracts columns of genes from supplementary tables. Genes are given as human symbols even where the study used another organism, and not in the table's order.

Column: ijms-16-11465-s001.xlsx-Sheet1-name
Caption: target genes (The list of 169 target genes can be found in the online **supplementary materials**)  Click here for additional data file
Genes (124): A2ML1, ABI3BP, ACSL6, ALDH5A1, ANAPC1, AQP1, ATR, ATXN3, BAX, BCAT1, BCL2L1, BIRC3, C4B, CACNG6, CD3G, CFAP97, COL1A1, CSDC2, CTSC, CYB5A, CYB5R3, CYP2B6, DIO2, DIO3, DMD, DMTN, DNAJB2, DPCD, DTWD1, EFNA1, EGR1, ELP1, ENSA, ERH, EYA4, F11R, FABP4, FBN1, FBXO15, FEM1A, FGFR1OP2, FKBP9, FSIP2, FZD1, GDF5, GLRX5, GPR183, GPR20, GPRC5C, GPX2, GPX4, GPX6, GPX7, GSTT2, GUCD1, HAPLN1, HBA2, HIPK2, HLA-C, IDH2, IGF2BP2, IGFBP4, IKZF5, IL2, ITSN2, KLRC1, KMT2E, KRR1, LDB1, LEF1, LRIF1, LYAR, MGAT3, MKRN1, MUTYH, MYBPC3, NAE1, NFU1, NUCKS1, ODAD4, OPTN, PAGE2B, PDE4B, PDE8B, PGC, PIM2, PLN, PPM1A, PTN, RASD1, REXO2, RIMS4, RMND5A, RNF34, SEZ6L2, SH3GL3, SIGLEC8, SLC14A1, SLC33A2, SLC52A3, SMAD9, SNAI2, SPATA22, SRARP, SRP19, SSBP1, STK11, SYNPO2L, TENT5C, THBS1, TNFAIP6, TNFRSF11B, TNFSF11, TNNT2, TPGS2, TSPAN5, VCF1, ZDHHC2, ZIC5, ZNF208, ZNF43, ZNF493, ZNF562, ZNF714

Column: ijms-16-11465.pdf-5-Symbol
Genes (6): ABI3BP, BIRC3, CSGALNACT1, ODAD4, SIGLEC8, SSBP1
